Paper: PMC3675007
Source: Rummagene, which extracts columns of genes from supplementary tables. Genes are given as human symbols even where the study used another organism, and not in the table's order.

Column: pgen.1003523.s011.xls-A_ASD_Implicated_genes-Gene_Name
Caption: CNV to form a wholly independent set of 22 genes herein termed ASD-Implicated genes (**Table S4**)  (5 sheets): Significantly enriched mouse model phenotypes among the orthologues of 22 genes that have been implicated in ASD as defined by the AGP Consortium. (A) ASD Implicated Genes lists twenty two human genes deemed previously to have been implicated in ASD (termed ASD-Implicated genes). These genes are a subset of 36 disease genes deemed causally implicated in ASD by the Autism Genome Project (Pinto et al., 2010), and was formed by retaining only those genes whose mouse orthologue's disruption had been phenotyped and discarding those genes that were overlapped by ASD dn CNVs considered in this study. (B) Categories lists the enriched Mammalian Phenotype Ontology categories: (C) Nervous System, (D) Behavior/Neurological, (E) Lethality-Postnatal each list the finer phenotypes enriched within each of these categories respectively. The probability is that obtained through the hypergeometric test (BH-adjusted p<5%). Total Genes with Phenotype gives the total number of human genes whose mouse orthologue is associated with this phenotype. Set Genes with Phenotype is the total number of genes within the set whose mouse orthologue is associated with this phenotype. Percentage change over expected is that obtained when compared with the genome as whole sampled randomly.(XLS)  Click here for additional data file
Genes (22): AFF2, AHI1, ATRX, CACNA1C, CHD7, CNTNAP2, CREBBP, DHCR7, DMD, DMPK, FMR1, IL1RAPL1, MECP2, NF1, NIPBL, NLGN3, NRXN1, NSD1, PTEN, PTPN11, TSC1, TSC2

Column: pgen.1003523.s010.xls-D_AGP_Candidate_Genes-GENE; pgen.1003523.s010.xls-D_AGP_Candidate_Genes-ENSG
Caption: chance, thus associated with AGP ASD dn CNV genes (BH-adjusted one-sided Fisher's test p<5%; **Table S3**)  (11 sheets): Significantly enriched mouse model phenotypes among the orthologues of genes overlapped by 3 independent sets of de novo CNVs identified in individuals with ASD: Sheets (A–E) AGP de novo CNVenrichments, sheets (F–H) Marshall et al. de novo CNV enrichments, and sheets (I–K) Levy et al. de novo CNV enrichments. For AGP enrichments (sheets A–E), the attached excel spreadsheet provides 5 spreadsheets/tables: one sheet/table each for enrichments in three phenotypic categories Behaviour/Neurological (sheet A), Hearing/Vestibular/Ear (sheet B) and Nervous System (sheet C); The AGP candidate genes identified through these enrichments (sheet D); and the AGP CNVs for which candidate genes have been identified (sheet E). For the Marshall et al. enrichments, 3 spreadsheets/tables are provided: the enrichments in the phenotypic category Nervous system (sheet F); The Marshall et al. candidate genes identified through these enrichments (sheet G); and the Marshall et al. CNVs for which candidate genes have been identified (sheet H). For the Levy et al. enrichments, 3 spreadsheets/tables are provided: the enrichments in the phenotypic category Nervous system (sheet I); The Levy et al. candidate genes identified through these enrichments (sheet J); and the Levy et al. CNVs for which candidate genes have been identified (sheet K). Phenotype tables: PhenotypeID is the Mammalian Phenotype Ontology identifier. PhenotypeName (Abbreviation: Total Genes in Genome with Phenotype) provides the phenotype name. Within the brackets, the phenotype abbreviation for use in other tables is given first, while the second number gives the total number of human orthologues with a mouse orthologue that yields this phenotype when disrupted. CopyChangeSet = ALL|GAIN|LOSS gives the direction of copy change of the CNVs whose overlapping genes possess this enrichment. Percentage Increase is the enrichment of genes associated with this phenotype over that expected from the genome by chance (see Materials and Methods). P-value is the associated probability for this enrichment (hypergeometric probability, BH-adjusted p<5%). Number of Genes forming Enrichment is the number of overlapped genes that contribute to this enrichment. Total Genes in CNV Set gives the number of genes with this CNV set for which phenotypic information is available. Number of ASD implicated genes hit by enrichment gives the number of genes within this enrichment that also belong to a set of 26 genes that have both been previously implicated in ASD as defined by the AGP Consortium and for which phenotypic information is available. Number of CNV hits (unique CNVs, percentage of CNVs) gives the total number of genes from this enrichment that overlap a CNV within this set. In parenthesis, the first number is the number of unique CNVs from this set that are overlapped by at least one gene from this enrichm [...]
Genes (39): ACTG1, AGPAT2, ARHGDIA, B4GALT2, CAMK2B, DGCR8, DOC2A, FBXL20, FGFR3, FGFRL1, FSCN2, GABRA5, GABRB3, GABRD, GNB1L, HERC2, HES5, HGS, IDUA, MAFG, MAFK, MAPK3, NDN, NOTCH1, NPB, OCA2, PDE6G, RAC3, RTN4R, SEPTIN5, SEZ6L2, SLC6A9, SNRPN, SYNGAP1, TACC3, TBX1, TP73, UBE3A, ZDHHC8

Column: pgen.1003523.s010.xls-G_Marshall_Candidate_Genes-GENE; pgen.1003523.s010.xls-G_Marshall_Candidate_Genes-ENSG
Genes (31): APBA2, CADPS2, CAMKK2, CHRNA4, CPLX3, CTNND2, DGCR8, DNAJC5, DOC2A, EEF1A2, FOXP2, GABRA5, GABRB3, GNB1L, KCND2, LEP, MAPK3, MAPK8IP2, MBP, NETO1, NOS1, OPRL1, P2RX4, PTPRZ1, SEPTIN5, SEZ6L2, SLC6A3, SYP, TBX1, UBE3A, ZDHHC8

Column: pgen.1003523.s010.xls-J_Levy_Candidate_Genes-GENE; pgen.1003523.s010.xls-J_Levy_Candidate_Genes-ENSG
Genes (31): BAIAP2, CACNA1B, CACNA1H, CHRNB1, CTNND2, DGCR8, DLG4, DLGAP3, DNM1, DOC2A, GABRA5, GABRB3, GDI1, GNB1L, GRK5, HCN2, ITPR1, LIMK1, MAPK3, MAPT, NLGN2, NLGN3, PRKG1, SDC3, SEPTIN5, SEZ6L2, STX1A, TBX1, UBE3A, VLDLR, ZDHHC8

Column: pgen.1003523.s012.xls-ALL_CANDIDATE_GENES-Name
Caption: interactions is unexpectedly high (3.75-fold over-representation, p = 0.006; Figure 2, Table 2 and **Table S5**)  (6 sheets): Candidate ASD CNV genes identified in this study. (A) All CNV candidate genes are listed, along with the ASD dn CNVs that harbour them. PPI partner(s) lists other candidate genes whose proteins directly interact with the protein product of the listed gene. (B) 59 ASD dn CNV genes whose mouse orthologues' disruption yield a synaptic phenotype. (C) 144 ASD dn CNV genes whose protein products interact with the protein products of either the ASD dn CNV genes whose mouse orthologues' disruption yield a synaptic phenotype listed in sheet B or the 22 ASD-Implicated genes listed in Table S4. (D) Each ASD dn CNV with a candidate gene is listed along with the candidate genes proposed by this study. Total Genes Considered lists the number of protein-coding genes within that CNV. (E) Each patient with autism for whom a candidate gene is proposed in this study is listed. (F) 1∶1 PPI partners and DAPPLE network parameters.(XLS)  Click here for additional data file
Genes (202): AATF, ABCC9, ADD1, ADGRB2, AP1G1, APBA2, AXIN1, BAIAP2, BCL2, CABP1, CACNA1B, CACNA1F, CACNA1H, CADPS2, CALB2, CAMK2B, CAMKK2, CAV1, CEP250, CFTR, CHRNA4, CHRNA7, CHRNB1, CIT, CLIP2, COX6A1, CPLX3, CRELD2, CRKL, CSF2RA, CSK, CSNK1D, CTBP1, CTNND2, DGCR8, DHODH, DLG1, DLG4, DLGAP2, DLGAP3, DLGAP4, DMRT3, DNAJC5, DNM1, DOC2A, DYNLL1, E2F1, EEF1A2, ELN, EPB41L1, EXOC3, FBXL20, FHL2, FLNC, FOXP1, FOXP2, FTSJ1, GABARAP, GABRA5, GABRB3, GABRD, GABRG3, GAK, GATA1, GCC2, GDI1, GMEB2, GNB1, GNB1L, GNG13, GOSR2, GRK5, GTF2I, HBA1, HBA2, HCN2, HCN4, HDAC1, HEATR6, HGS, HNF1B, HSPB8, HTT, ID1, IKBKG, IL2RA, IL3RA, ITPR1, KAT2B, KCND2, KHDRBS1, KLF13, KRAS, KSR2, LCK, LDHB, LEP, LIMK1, LRPAP1, LRRC4, MAFG, MAPK1, MAPK11, MAPK12, MAPK3, MAPK8IP2, MAPT, MBP, MED15, MED21, MED31, MET, MIOX, MVP, NCK2, NCOA6, NDN, NECAB3, NETO1, NLGN2, NLGN3, NLGN4X, NOS1, NOTCH1, NOTCH3, NPLOC4, NSF, OPRL1, P2RX4, P2RX7, PAK2, PALM, PCSK1N, PDE6G, PDRG1, PHLPP2, PLA2G1B, PLCG2, PML, PPP1R3A, PRKCZ, PRKG1, PRKX, PTPRZ1, PXN, RAB5A, RAC3, RAN, RBBP4, RELCH, RFC5, RGS12, RGS19, RHOF, RHOT2, RNF126, RPLP0, SBF1, SDC3, SEPTIN5, SERPINB8, SERPIND1, SEZ6L2, SF3B3, SFPQ, SHANK2, SLC35A2, SLC5A7, SLC6A3, SLC6A9, SMARCA2, SNAP29, SND1, SNTA1, SORL1, SPTAN1, STUB1, STX1A, SUV39H1, SYNGAP1, SYP, TBL2, TBX1, TESC, TJP1, TNRC6B, TP73, TPD52L2, TRAPPC11, TXLNA, UBC, UBE2L3, UBE3A, ULK1, VAC14, VAT1L, VLDLR, WAS, ZDHHC7, ZDHHC8, ZNF512B, ZNF7

Column: pgen.1003523.s012.xls-ALL_CANDIDATE_GENES-ENSEMBL_ID
Genes (198): ABCC9, ADD1, ADGRB2, AP1G1, APBA2, AXIN1, BAIAP2, BCL2, CABP1, CACNA1B, CACNA1F, CACNA1H, CADPS2, CALB2, CAMK2B, CAMKK2, CAV1, CEP250, CFTR, CHRNA4, CHRNA7, CHRNB1, CIT, CLIP2, COX6A1, CPLX3, CRELD2, CRKL, CSF2RA, CSK, CSNK1D, CTBP1, CTNND2, DGCR8, DHODH, DLG1, DLG4, DLGAP2, DLGAP3, DLGAP4, DMRT3, DNAJC5, DNM1, DOC2A, DYNLL1, E2F1, EEF1A2, ELN, EPB41L1, EXOC3, FBXL20, FHL2, FLNC, FOXP1, FOXP2, FTSJ1, GABARAP, GABRA5, GABRB3, GABRD, GABRG3, GAK, GATA1, GCC2, GDI1, GMEB2, GNB1, GNB1L, GNG13, GOSR2, GRK5, HBA1, HBA2, HCN2, HCN4, HDAC1, HEATR6, HGS, HSPB8, HTT, ID1, IL2RA, IL3RA, ITPR1, KAT2B, KCND2, KHDRBS1, KLF13, KRAS, KSR2, LCK, LDHB, LEP, LIMK1, LRPAP1, LRRC4, MAFG, MAPK1, MAPK11, MAPK12, MAPK3, MAPK8IP2, MAPT, MBP, MED15, MED21, MED31, MET, MIOX, MVP, NCK2, NCOA6, NDN, NECAB3, NETO1, NLGN2, NLGN3, NLGN4X, NOS1, NOTCH1, NOTCH3, NPLOC4, NSF, OPRL1, P2RX4, P2RX7, PAK2, PALM, PCSK1N, PDE6G, PDRG1, PHLPP2, PLA2G1B, PLCG2, PML, PPP1R3A, PRKCZ, PRKG1, PRKX, PTPRZ1, PXN, RAB5A, RAC3, RAN, RBBP4, RELCH, RFC5, RGS12, RGS19, RHOF, RHOT2, RNF126, RPLP0, SBF1, SDC3, SEPTIN5, SERPINB8, SERPIND1, SEZ6L2, SF3B3, SFPQ, SHANK2, SLC35A2, SLC5A7, SLC6A3, SLC6A9, SMARCA2, SNAP29, SND1, SNTA1, SORL1, SPTAN1, STUB1, STX1A, SUV39H1, SYNGAP1, SYP, TBL2, TBX1, TESC, TJP1, TNRC6B, TP73, TPD52L2, TRAPPC11, TXLNA, UBC, UBE2L3, UBE3A, ULK1, VAC14, VAT1L, VLDLR, WAS, ZDHHC7, ZDHHC8, ZNF512B, ZNF7

Column: pgen.1003523.s012.xls-PHENOTYPIC_CANDIDATES-Name; pgen.1003523.s012.xls-PHENOTYPIC_CANDIDATES-ENSEMBL_ID
Genes (59): APBA2, BAIAP2, CACNA1B, CACNA1H, CADPS2, CALB2, CAMK2B, CAMKK2, CHRNA4, CHRNA7, CHRNB1, CPLX3, CTNND2, DGCR8, DLG4, DLGAP3, DNAJC5, DNM1, DOC2A, EEF1A2, FBXL20, FOXP2, GABRA5, GABRB3, GABRD, GDI1, GNB1L, GRK5, HCN2, ITPR1, KCND2, LEP, LIMK1, MAPK3, MAPK8IP2, MAPT, MBP, NETO1, NLGN2, NLGN3, NOS1, OPRL1, P2RX4, PRKG1, PTPRZ1, SDC3, SEPTIN5, SEZ6L2, SLC5A7, SLC6A3, SLC6A9, SNTA1, STX1A, SYNGAP1, SYP, TBX1, UBE3A, VLDLR, ZDHHC8

Column: pgen.1003523.s012.xls-PPI_CANDIDATES-Name
Genes (143): AATF, ABCC9, ADD1, ADGRB2, AP1G1, AXIN1, BCL2, CABP1, CACNA1F, CAV1, CEP250, CFTR, CIT, CLIP2, COX6A1, CRELD2, CRKL, CSF2RA, CSK, CSNK1D, CTBP1, DHODH, DLG1, DLGAP2, DLGAP4, DMRT3, DYNLL1, E2F1, ELN, EPB41L1, EXOC3, FHL2, FLNC, FOXP1, FTSJ1, GABARAP, GABRG3, GAK, GATA1, GCC2, GMEB2, GNB1, GNG13, GOSR2, GTF2I, HBA1, HBA2, HCN4, HDAC1, HEATR6, HGS, HNF1B, HSPB8, HTT, ID1, IKBKG, IL2RA, IL3RA, KAT2B, KHDRBS1, KLF13, KRAS, KSR2, LCK, LDHB, LRPAP1, LRRC4, MAFG, MAPK1, MAPK11, MAPK12, MED15, MED21, MED31, MET, MIOX, MVP, NCK2, NCOA6, NDN, NECAB3, NLGN4X, NOTCH1, NOTCH3, NPLOC4, NSF, P2RX7, PAK2, PALM, PCSK1N, PDE6G, PDRG1, PHLPP2, PLA2G1B, PLCG2, PML, PPP1R3A, PRKCZ, PRKX, PXN, RAB5A, RAC3, RAN, RBBP4, RELCH, RFC5, RGS12, RGS19, RHOF, RHOT2, RNF126, RPLP0, SBF1, SERPINB8, SERPIND1, SF3B3, SFPQ, SHANK2, SLC35A2, SMARCA2, SNAP29, SND1, SORL1, SPTAN1, STUB1, SUV39H1, TBL2, TESC, TJP1, TNRC6B, TP73, TPD52L2, TRAPPC11, TXLNA, UBC, UBE2L3, ULK1, VAC14, VAT1L, WAS, ZDHHC7, ZNF512B, ZNF7

Column: pgen.1003523.s012.xls-PPI_CANDIDATES-ENSEMBL_ID
Genes (139): ABCC9, ADD1, ADGRB2, AP1G1, AXIN1, BCL2, CABP1, CACNA1F, CAV1, CEP250, CFTR, CIT, CLIP2, COX6A1, CRELD2, CRKL, CSF2RA, CSK, CSNK1D, CTBP1, DHODH, DLG1, DLGAP2, DLGAP4, DMRT3, DYNLL1, E2F1, ELN, EPB41L1, EXOC3, FHL2, FLNC, FOXP1, FTSJ1, GABARAP, GABRG3, GAK, GATA1, GCC2, GMEB2, GNB1, GNG13, GOSR2, HBA1, HBA2, HCN4, HDAC1, HEATR6, HGS, HSPB8, HTT, ID1, IL2RA, IL3RA, KAT2B, KHDRBS1, KLF13, KRAS, KSR2, LCK, LDHB, LRPAP1, LRRC4, MAFG, MAPK1, MAPK11, MAPK12, MED15, MED21, MED31, MET, MIOX, MVP, NCK2, NCOA6, NDN, NECAB3, NLGN4X, NOTCH1, NOTCH3, NPLOC4, NSF, P2RX7, PAK2, PALM, PCSK1N, PDE6G, PDRG1, PHLPP2, PLA2G1B, PLCG2, PML, PPP1R3A, PRKCZ, PRKX, PXN, RAB5A, RAC3, RAN, RBBP4, RELCH, RFC5, RGS12, RGS19, RHOF, RHOT2, RNF126, RPLP0, SBF1, SERPINB8, SERPIND1, SF3B3, SFPQ, SHANK2, SLC35A2, SMARCA2, SNAP29, SND1, SORL1, SPTAN1, STUB1, SUV39H1, TBL2, TESC, TJP1, TNRC6B, TP73, TPD52L2, TRAPPC11, TXLNA, UBC, UBE2L3, ULK1, VAC14, VAT1L, WAS, ZDHHC7, ZNF512B, ZNF7

Column: pgen.1003523.s012.xls-PPI_CANDIDATES-Mouse_MGI_partner_s
Genes (42): APBA2, ATRX, CALB2, CAMK2B, CHRNA4, CREBBP, DHCR7, DLG4, DMD, DMPK, DNM1, EEF1A2, FMR1, FOXP2, GABRB3, GDI1, GNB1L, HCN2, IL1RAPL1, ITPR1, KCND2, LEP, LIMK1, MAPK3, MAPT, MBP, MECP2, NF1, NOS1, OPRL1, PTPN11, PTPRZ1, RAI1, SDC3, SEPTIN5, SLC6A9, STX1A, SYNGAP1, SYP, TSC1, UBE3A, VLDLR
